Paper: PMC12752347
Source: Rummagene, which extracts columns of genes from supplementary tables. Genes are given as human symbols even where the study used another organism, and not in the table's order.

Column: 12864_2025_12380_MOESM6_ESM.pdf-0-Unnamed_0
Genes (8): CHKA CPT1A DUSP8 HADHB HSDL2 INHBE LIPG PLIN2
